Source: Rummagene, which extracts columns of genes from supplementary tables. Genes are given as human symbols even where the study used another organism, and not in the table's order.

Genes (156): ABI3, ACP5, ADAM28, ADAM8, ADAMTS6, AHNAK, APOBEC3C, APOBEC3G, ARHGAP24, ARHGAP9, ARL4C, BCL2, BCL2A1, BIN2, BIRC3, C1orf162, CCND2, CCR6, CCR7, CD1C, CD1D, CD27, CD40, CD44, CD5, CD82, CDC42EP3, CEPT1, CFLAR, CHI3L2, CHMP7, CLEC17A, CLECL1, CMTM3, COL19A1, CR2, CREM, CTSH, CTSZ, CXCR5, CYBB, DENND1C, DNPH1, DOK2, DUS2, DUSP2, EEIG1, EGR1, ENTPD1, EVI2A, EVI2B, FCER2, FCGBP, FCRL2, FCRL3, FCRL5, GM2A, GPR183, GRK3, HCST, HLA-DOB, IFNGR1, IGFLR1, IL10RA, IL27RA, IRF5, ITGAL, ITGB7, KBTBD8, KCNN4, KLF4, LPAR5, LPXN, LRRK2, LTA, LY9, MARCHF1, MCOLN2, METTL8, MPEG1, MS4A6A, MYO1E, NAPSA, NCOR2, NEDD9, NFKBIE, NFKBIZ, NR4A2, NR4A3, PARVB, PCED1B, PDE7A, PELI1, PKIG, PLEK, PLK3, PLPP5, PNOC, PPP1R16B, PRKCD, PTGER4, PTPN22, RAB11FIP1, RAB29, RAB8B, RASA4, RASA4B, RBKS, RGCC, RGS1, RGS10, RHEX, RHOC, RHOF, RRAS2, RUNX3, S100A10, S100A4, S100A6, SCML4, SEL1L3, SELL, SEMA4A, SEMA7A, SH2B2, SH3BP1, SH3YL1, SHISAL2A, SIGLEC10, SKAP1, SNX10, SNX11, SNX9, SP140, SPOCK2, SRGN, TBC1D9, TENT5C, TFEB, TLR10, TMC8, TMEM154, TNFRSF13B, TNFRSF13C, TRAF5, TTN, TYMP, U2AF1L4, UGCG, VSIR, WNT10A, ZBP1, ZDHHC21, ZNF331, ZNF490, ZNF827
Column: EMS211310-supplement-Table_S1.xlsx-C5-CD5_CCL22-_mature_B

Genes (50): ACP5, AHNAK, ARHGAP24, ATP2B1, BIN1, BIN2, BIRC3, BTLA, CCR6, CCR7, CD1C, CD44, CD82, CD83, COL19A1, CPNE5, CTSH, CXCR5, DPEP2, DUSP2, EGR1, FCER2, GPR183, GPR65, HLA-DOB, IL10RA, IL27RA, ITGB7, KLF4, LY6E, LY9, MARCHF1, NAPSA, NCR3, NR4A1, NR4A2, NR4A3, PARVB, PLEK, PLPP5, PNOC, RBKS, RIN3, SELL, SLC2A3, SP140, SPOCK2, TENT5C, TRAF5, ZNF331
Column: EMS211310-supplement-Table_S1.xlsx-C5-CD5-_Mature_B

Genes (1353): AAAS, AAGAB, AAMDC, AARS1, ABCD3, ABHD12, ABHD12B, ABHD3, ACAA2, ACAD9, ACAT1, ACAT2, ACLY, ACOT13, ACOT7, ACTL6A, ACTN4, ACYP1, ADI1, ADISSP, ADK, AFG3L2, AGGF1, AGO2, AGPAT2, AGPS, AHCTF1, AHCY, AHCYL1, AHI1, AIF1, AIFM1, AIMP2, AK3, AK6, AKIP1, AKR7A2, ALDH18A1, ALDH7A1, ALG5, ALG8, ALYREF, AMOTL1, ANAPC15, ANAPC2, ANAPC7, ANKRD26, ANKRD36, ANKRD36B, ANKRD36C, ANKRD54, ANLN, ANP32E, AP1S1, AP3B1, AP4M1, APEH, APEX2, APIP, APMAP, APOBEC3B, APOLD1, APOO, ARHGAP11A, ARHGEF39, ARID3A, ARL1, ARL6IP1, ARL6IP6, ARMC1, ARMC6, ASF1A, ASF1B, ASH2L, ASL, ASNSD1, ASPM, ASRGL1, ASXL1, ATAD2, ATAD3A, ATAD5, ATG10, ATIC, ATP1A1, ATP23, ATPAF1, AURKA, AURKB, BAHCC1, BAP1, BARD1, BAZ1B, BCAT1, BCKDK, BCL2L12, BCL7B, BCL7C, BCR, BDH1, BID, BIRC5, BLM, BLMH, BOLA2B, BOLA3, BRAT1, BRCA1, BRCA2, BRCC3, BRD3, BRD7, BRD8, BRF1, BRI3BP, BRIX1, BTG3, BUB1, BUB1B, BUD13, BYSL, C11orf98, C12orf43, C12orf75, C17orf75, C1orf35, C21orf58, C4orf46, C5orf34, C6orf136, C8orf33, C9orf40, CALU, CAMK4, CAMTA1, CASP2, CASP3, CASP8AP2, CBFB, CBR1, CBX1, CBX5, CC2D1A, CCDC14, CCDC167, CCDC18, CCDC25, CCDC34, CCDC77, CCDC81, CCDC86, CCDC88A, CCHCR1, CCNA2, CCNB1, CCNB1IP1, CCNB2, CCNE2, CCNF, CCNG1, CCP110, CCZ1B, CD320, CDC20, CDC23, CDC25A, CDC25C, CDC27, CDC45, CDC5L, CDC6, CDC7, CDCA2, CDCA3, CDCA4, CDCA5, CDCA7, CDCA8, CDK1, CDK16, CDK19, CDK2, CDK2AP1, CDK4, CDK5, CDK5RAP1, CDK5RAP2, CDK9, CDKN2A, CDKN2AIP, CDKN2C, CDKN3, CDT1, CEBPG, CENPA, CENPE, CENPF, CENPH, CENPK, CENPL, CENPM, CENPN, CENPO, CENPP, CENPQ, CENPT, CENPU, CENPW, CENPX, CEP131, CEP152, CEP192, CEP295, CEP41, CEP43, CEP55, CEP70, CEP76, CEP78, CEP85, CETN3, CFAP20, CFAP36, CFAP73, CHAC2, CHAF1A, CHAF1B, CHAMP1, CHCHD1, CHD1L, CHEK1, CHEK2, CHML, CHRAC1, CHTF18, CHTF8, CHTOP, CIAO3, CIP2A, CISD1, CISD2, CKAP2, CKAP2L, CKAP5, CKLF, CKS1B, CLEC11A, CLIC4, CLK2, CLN6, CLPP, CLSPN, CMAS, CMC1, CMC2, CMSS1, CNOT10, CNOT11, CNOT9, CNP, CNTLN, COA3, COA5, COA6, COIL, COMMD2, COMMD4, COMTD1, COPG2, COPS8, COQ4, COQ9, CORO1C, COX11, CPAP, CPSF2, CPSF3, CPSF4, CPXM1, CRLS1, CSE1L, CSPP1, CSRP1, CSRP2, CSTF1, CSTF2, CSTF2T, CTBP1, CTBP2, CTCF, CTDSPL2, CTNNAL1, CTNNBIP1, CTNNBL1, CTPS1, CTSC, CWC27, CYB5A, CYB5B, CYREN, DAP, DAPK3, DAZAP1, DBF4, DCAF15, DCPS, DCTPP1, DCUN1D5, DDB2, DDTL, DDX1, DDX11, DDX23, DDX41, DDX49, DDX52, DDX55, DENND10, DEPDC1, DEPDC1B, DERA, DESI2, DGCR6L, DHFR, DHRS4L2, DIAPH1, DIAPH3, DIS3L, DKC1, DLAT, DLD, DLGAP5, DLST, DMAC2, DNA2, DNAJC1, DNAJC11, DNAJC21, DNAJC9, DNM1L, DNMT1, DNTTIP1, DOHH, DONSON, DPM1, DPM2, DPP3, DPYSL2, DRC8, DRG1, DSCC1, DSN1, DTL, DTYMK, DVL2, DYNC2I2, DYNLL2, DYNLT2B, E2F1, E2F2, E2F3, E2F4, E2F7, E2F8, EBNA1BP2, EBP, ECI1, ECI2, ECT2, EDC4, EED, EEF1AKMT1, EFHD2, EFTUD2, EI24, EIF1AY, EIF2AK1, EIF2B1, EIF2B2, EIF2B3, EIF2S1, EIF3B, EIF4EBP1, EIF4EBP2, EIF4G1, ELAC2, ELP4, ELP5, ELP6, EMC6, EMC8, EMC9, ENOPH1, ENOSF1, EPB41L2, EPRS1, ERAL1, ERG28, ERI3, ERLIN1, ESCO2, ETF1, ETFB, ETHE1, ETS2, EXO1, EXOSC10, EXOSC2, EXOSC3, EXOSC7, EXOSC8, EXOSC9, EZH2, F8A3, FABP5, FADS1, FADS2, FAF1, FAHD2A, FAIM, FAM111A, FAM111B, FAM120A, FAM216A, FAM76B, FANCA, FANCD2, FANCG, FANCI, FANCL, FARSA, FARSB, FBRSL1, FBXL5, FBXO22, FBXO5, FEN1, FH, FHL1, FIGNL1, FIRRM, FKBP3, FLOT1, FN3KRP, FOXM1, FOXRED1, FUBP1, FUCA1, G2E3, G6PC3, GALK1, GAMT, GAR1, GART, GBE1, GCDH, GCHFR, GCSAM, GDE1, GEMIN2, GEN1, GET1, GET3, GET4, GFER, GFUS, GGCT, GGH, GINS1, GINS2, GINS3, GINS4, GKAP1, GLE1, GLRX2, GLRX3, GLRX5, GLYR1, GMCL1, GMNN, GMPPB, GMPS, GNA15, GNAI1, GNB1, GNL1, GNL3, GON7, GOT1, GOT2, GPANK1, GPATCH4, GPN3, GPSM2, GSPT1, GSS, GSTO1, GTF3C5, GTPBP3, GTPBP4, GTPBP6, GTSE1, GUSB, H1-5, H2AC11, H2AC12, H2AC13, H2AC14, H2AC15, H2AC16, H2AC17, H2AC20, H2AC21, H2AC4, H2AC8, H2AX, H2BC15, H2BC18, H2BC3, H2BC9, H3C10, H3C12, H3C14, H3C15, H3C2, H3C3, H3C7, H3C8, H4C11, H4C12, H4C4, H4C6, HACD3, HACL2, HADH, HAGH, HARS1, HASPIN, HAT1, HAUS1, HAUS2, HAUS4, HAUS5, HAUS6, HAUS8, HCFC1, HCFC1R1, HDGF, HDGFL2, HDGFL3, HDHD2, HDHD5, HDLBP, HEBP1, HEBP2, HELLS, HENMT1, HERC5, HIBADH, HILPDA, HINT2, HIRIP3, HJURP, HLTF, HMGB3, HMGN5, HMGXB4, HMMR, HNRNPA1L3, HPF1, HPRT1, HS2ST1, HSPBP1, HTATSF1, HTRA2, HYLS1, IARS1, ICMT, ID2, IFITM1, IFRD2, IFT22, IFT25, IFT27, IGF2BP1, IGFBP7, IKZF2, IL7R, ILKAP, IMMP1L, IMMT, IMPDH1, INCENP, ING1, ING2, ING5, INIP, INSR, INTS13, INTS14, IPO5, IPO7, IPO9, IRAK1, ISOC1, ISOC2, ISYNA1, ITGB1BP1, ITGB3BP, IVD, JADE1, JMJD8, JPT1, JPT2, KATNAL1, KATNB1, KBTBD4, KDM1A, KEAP1, KHSRP, KIAA1143, KIF11, KIF14, KIF15, KIF18A, KIF18B, KIF20A, KIF20B, KIF22, KIF23, KIF2C, KIF4A, KIFC1, KLHL23, KMT5A, KNL1, KNOP1, KNSTRN, KNTC1, KPNA2, KPNA3, LAGE3, LAP3, LAS1L, LCORL, LDLRAP1, LEO1, LETM1, LIG1, LIMS1, LIN52, LIN54, LIN9, LMAN1, LMF2, LMNB1, LMNB2, LRR1, LRRC40, LRRC42, LRRC45, LRRC58, LRRC59, LRRCC1, LYAR, LYRM7, MAD2L1, MAD2L2, MAGEF1, MAGOHB, MALSU1, MANF, MAP2K2, MAP3K20, MAP7D3, MAPKAPK3, MAPKAPK5, MASTL, MAZ, MCAT, MCM10, MCM2, MCM3, MCM4, MCM5, MCM6, MCM7, MCMBP, MCUR1, MED20, MED4, MELK, MESD, METTL4, MFAP1, MFGE8, MGST2, MGST3, MICB, MIS12, MIS18A, MKI67, MKKS, MLEC, MLH1, MLLT11, MLST8, MMAB, MMS22L, MNAT1, MND1, MNS1, MORF4L2, MOV10, MPC1, MPHOSPH6, MPHOSPH9, MPST, MRE11, MRM2, MRPL11, MRPL13, MRPL15, MRPL17, MRPL2, MRPL21, MRPL22, MRPL23, MRPL27, MRPL3, MRPL35, MRPL36, MRPL39, MRPL46, MRPL47, MRPL48, MRPL49, MRPL55, MRPL58, MRPL9, MRPS10, MRPS11, MRPS12, MRPS14, MRPS15, MRPS16, MRPS18A, MRPS2, MRPS23, MRPS24, MRPS27, MRPS28, MRPS33, MRPS9, MRTO4, MSH2, MSH3, MSH6, MT2A, MTA1, MTA2, MTFP1, MTFR2, MTHFD1, MTHFD2, MTIF2, MTLN, MTMR2, MTRF1L, MTRFR, MTX1, MTX2, MUTYH, MXD3, MYBL2, MYCBP, MZT1, N4BP2, NAA10, NAA15, NAA20, NAA50, NABP2, NAE1, NANS, NARS1, NCAPD2, NCAPD3, NCAPG, NCAPG2, NCAPH, NCAPH2, NCBP1, NDC1, NDC80, NDUFA8, NDUFA9, NDUFAF8, NDUFS1, NEDD1, NEIL3, NEK2, NEK4, NELFE, NENF, NET1, NFATC2IP, NFYB, NIF3L1, NINJ1, NIPSNAP1, NIPSNAP3A, NME1, NME4, NMRAL1, NNT, NOC4L, NOL10, NOLC1, NOP16, NRM, NSD2, NSL1, NSMCE2, NSMCE4A, NTHL1, NTPCR, NUBP2, NUCB2, NUDCD1, NUDCD2, NUDT15, NUDT2, NUDT5, NUDT7, NUF2, NUP107, NUP155, NUP210, NUP37, NUP50, NUP54, NUP58, NUP62, NUP85, NUP93, NUSAP1, NXT1, OAT, ODF2, OGFOD1, OGFOD2, OIP5, ORC1, ORC3, ORC6, OTULIN, OXCT1, PABPC4, PAFAH1B2, PAFAH1B3, PAICS, PAK1, PAK1IP1, PANK2, PAQR4, PARP2, PARPBP, PAXBP1, PAXX, PBK, PCGF6, PCID2, PCLAF, PCNA, PCNT, PDCD5, PDCD7, PDCL, PDE12, PDHA1, PDHX, PDLIM7, PDRG1, PDS5B, PDXK, PDZD11, PELP1, PGAP2, PGD, PGM2, PGP, PGRMC1, PHF19, PHF6, PHGDH, PHTF1, PIDD1, PIGX, PIMREG, PITHD1, PKMYT1, PLAA, PLGRKT, PLIN2, PLK1, PLK4, PLPBP, PMPCA, PMS1, PMVK, PNP, POC1A, POLA1, POLA2, POLD1, POLD2, POLD3, POLDIP2, POLE, POLE2, POLQ, POLR2D, POLR2F, POLR2H, POLR3K, POMZP3, POP4, POP5, POP7, PPA1, PPA2, PPAT, PPIE, PPIF, PPIH, PPIL1, PPIL3, PPME1, PPP1R35, PPP1R7, PPP2R2D, PPP2R5D, PPP4R1, PPP5C, PPT1, PRADC1, PRC1, PRDX4, PRIM1, PRIM2, PRKAB1, PRKDC, PRMT5, PRPF19, PRPF31, PRPF4, PRPS1, PRPS2, PRPSAP1, PRR11, PRXL2A, PSAT1, PSMA1, PSMB5, PSMC2, PSMC3IP, PSMD1, PSMD12, PSMD14, PSMD9, PSME3, PSME3IP1, PSMG1, PSMG3, PSPC1, PSPH, PSRC1, PTP4A3, PTPA, PTPMT1, PTPN11, PTTG1, PXMP2, RAB27A, RAB3IP, RABIF, RABL6, RACGAP1, RAD1, RAD18, RAD51AP1, RAD51C, RAD54L, RAD9A, RAE1, RANGAP1, RANGRF, RARS1, RAVER1, RBBP8, RBL1, RBM10, RBM15B, RBM28, RBMX2, RCC1, RCC1L, RCC2, RCCD1, RCN1, RCOR1, RDX, REC8, RECQL, RECQL4, REEP4, REV1, REXO5, RFC1, RFC2, RFC3, RFC4, RFC5, RFWD3, RHNO1, RIC8A, RIF1, RMDN1, RMDN3, RMI1, RMI2, RMND5B, RNASEH2A, RNF168, RNF26, RNF8, RNPEP, RPA1, RPA3, RPE, RPIA, RPL26L1, RPL39L, RPP30, RPS6KB2, RRM1, RRM2, RRP1, RRP1B, RSRC1, RTKN2, RTN3, RUFY1, RUMY1, RUMY2, RUNX1, RUSC1, RUVBL1, RUVBL2, RWDD4, SAAL1, SAC3D1, SACK1D, SAE1, SAMD1, SAMHD1, SAR1A, SARNP, SARS2, SART3, SASS6, SAXO6, SCCPDH, SCLT1, SCMH1, SDF2L1, SDHAF3, SEC22B, SEC22C, SEH1L, SEPHS1, SEPTIN11, SESTD1, SF3B3, SFMBT1, SFR1, SFXN1, SFXN4, SGO1, SGO2, SGTA, SHCBP1, SHMT1, SIGMAR1, SKA1, SKA2, SKA3, SKIC8, SKP2, SLBP, SLC16A1, SLC1A4, SLC1A5, SLC20A1, SLC25A11, SLC25A17, SLC25A39, SLC25A40, SLC29A1, SLC2A4RG, SLC35A4, SLC39A8, SLC43A3, SLC4A1AP, SLC71A2, SLC7A5, SLF1, SLX1A, SLX1B, SMARCD1, SMC1A, SMC2, SMC4, SMC5, SMCO4, SMIM19, SMIM24, SMPD4, SMS, SMYD2, SMYD3, SNAP29, SNF8, SNRNP25, SNRNP48, SORD, SPAG16, SPAG5, SPATA33, SPATS2, SPC24, SPC25, SPDL1, SPIN1, SPOUT1, SPRTN, SPTSSA, SRGAP2B, SRGAP2C, SRM, SRP68, SRPK1, STAG1, STIL, STMN3, SUCLA2, SUGP2, SUMO3, SUPT16H, SUV39H1, SUV39H2, SUZ12, SVIP, SYNE2, TACC3, TACO1, TADA2A, TAF1B, TAF5, TAF6, TAF9B, TARDBP, TARS1, TASL, TBCD, TBL3, TBP, TCEA2, TCEAL3, TCF19, TCHP, TCOF1, TDP1, TDP2, TEDC1, TEDC2, TELO2, TESMIN, TEX30, TFDP1, TFPT, TGS1, THAP11, THAP7, THG1L, THOC6, THOP1, THUMPD3, TIMCC, TIMELESS, TIMM10, TIMM21, TIMM22, TIMM23, TIMM29, TIMM44, TIMM50, TIPIN, TK1, TLNRD1, TM7SF3, TMEM106C, TMEM11, TMEM126A, TMEM126B, TMEM14A, TMEM14C, TMEM18, TMEM203, TMEM209, TMEM214, TMEM70, TMEM97, TMX1, TOE1, TOMM40, TOMM70, TOP2A, TOPBP1, TOR2A, TOX, TPGS2, TPP2, TPRKB, TPX2, TRAF2, TRAF7, TRAIP, TRAP1, TRAPPC2L, TRAPPC4, TRIAP1, TRIM24, TRIM28, TRIP13, TRMU, TRNAU1AP, TROAP, TSEN15, TSEN54, TSFM, TSLIG3B, TSN, TSPO, TSR1, TST, TTC1, TTC39C, TTF1, TTF2, TTI1, TTI2, TTK, TUBA1C, TUBB3, TUBG1, TUBGCP3, TXNDC12, TXNRD1, TYMS, UBAC1, UBALD2, UBAP2, UBAP2L, UBASH3B, UBE2C, UBE2M, UBE2S, UBE2T, UBL4A, UBN1, UBR7, UBXN2A, UCHL3, UCHL5, UCK1, UCK2, UFD1, UHRF1, UMPS, UNG, UQCC2, UQCC3, UQCC4, UQCC5, UQCRHL, URM1, USB1, USP1, USP13, USP14, USP39, USP48, USP5, UTP11, UTP18, UTP4, VDAC3, VMA21, VPS25, VPS72, VRK1, WAPL, WBP11, WBP4, WDHD1, WDR5, WDR54, WDR76, WDR83, WEE1, WRAP53, WWOX, XPNPEP1, XPO1, XRCC1, XRCC4, XTBD1, YARS1, YEATS4, YIF1B, YWHAG, ZAP70, ZBED11, ZCCHC17, ZCCHC9, ZCRB1, ZDHHC12, ZNF367, ZNF639, ZNF714, ZNF726, ZNF738, ZNF76, ZNF771, ZNF85, ZNF93, ZNG1B, ZNHIT3, ZW10, ZWILCH, ZWINT
Column: EMS211310-supplement-Table_S1.xlsx-C5-Large_pre-B

Genes (26): ADA, C1QTNF4, CD27, CD34, CKMT2, DNTT, EGFL7, ELK3, ENG, ERG, FHIT, GBP4, GNG11, GSN, H1-0, ITGA5, LILRA2, PECAM1, PSD3, RAG1, SCHIP1, SH2D4B, SMIM3, SOCS2, SORBS3, TNFRSF1A
Column: EMS211310-supplement-Table_S1.xlsx-C5-Late_pro-B

Genes (469): AAMDC, AARS1, ABHD12, ABHD3, ABI2, ACAT2, ACYP1, ADA, ADGRG1, AIF1, AKIP1, ALDH5A1, ALDH7A1, AMOTL1, ANKRD36, ANLN, ANXA2R, AP3M2, ARHGAP11A, ARHGAP33, ARHGEF39, ARL6IP1, ARL6IP6, ARMH1, ASF1B, ASPM, ATAD2, ATAD5, ATG10, ATL3, AURKA, AURKB, BARD1, BCL2L12, BEX3, BIRC5, BRCA1, BRCA2, BRD7, BRIP1, BUB1, BUB1B, C1QTNF4, C21orf58, C4orf46, C5orf34, C8orf88, CBX2, CBX5, CCDC167, CCDC34, CCDC81, CCDC88A, CCHCR1, CCN2, CCNA2, CCNB1, CCNB2, CCNE2, CCNF, CCP110, CD34, CDC20, CDC25A, CDC25C, CDC45, CDC6, CDCA2, CDCA3, CDCA4, CDCA5, CDCA7, CDCA8, CDK1, CDK2, CDK2AP1, CDKN2C, CDKN3, CDT1, CENPA, CENPE, CENPF, CENPH, CENPK, CENPL, CENPM, CENPN, CENPO, CENPQ, CENPU, CENPW, CEP152, CEP41, CEP55, CEP57L1, CEP78, CERS2, CFAP20, CGAS, CHAF1A, CHAF1B, CHD3, CHEK1, CHEK2, CHTF18, CIP2A, CIT, CKAP2, CKAP2L, CKAP5, CKLF, CKS1B, CLEC11A, CLEC14A, CLSPN, CMC2, CMPK2, CMTM3, CNTLN, CPNE2, CPT1A, CRTAP, CSE1L, CSTF2T, CTBP2, CTDSPL2, CTNNAL1, DCLRE1B, DDB2, DDX11, DEPDC1, DEPDC1B, DHFR, DHRS4L2, DIAPH3, DLGAP5, DNA2, DNAJC21, DNAJC9, DNTT, DONSON, DSCC1, DSN1, DTL, DTYMK, DYNLT2B, E2F1, E2F2, E2F7, E2F8, EBP, ECT2, EGFL7, ELK3, ENG, ENOSF1, EPB41L2, ERG, ESCO2, ETS2, EXO1, EZH2, F13A1, FADS1, FADS2, FAF1, FAM111A, FAM111B, FAM241A, FANCA, FANCD2, FANCG, FANCI, FANCL, FBLN1, FBXO5, FBXW7, FEN1, FHIT, FHL1, FIGNL1, FOXM1, GAB2, GAMT, GBP4, GEN1, GGH, GINS1, GINS2, GINS3, GINS4, GMNN, GMPS, GNA15, GPR176, GPSM2, GSN, GTSE1, GUCY1A1, H1-5, H2AC11, H2AC12, H2AC13, H2AC14, H2AC16, H2AC17, H2AC21, H2AC4, H2AC8, H2BC11, H2BC14, H2BC15, H2BC3, H2BC9, H3C12, H3C14, H3C15, H3C2, H3C3, H3C7, H3C8, H4C14, H4C15, H4C2, H4C6, HACD3, HACL2, HAUS4, HELLS, HIRIP3, HJURP, HLTF, HMGB3, HMGXB4, HMMR, HPRT1, HYI, IFT25, IGF2BP2, IGFBP7, INCENP, ITGA5, KATNAL1, KCTD9, KIF11, KIF14, KIF15, KIF18A, KIF20A, KIF20B, KIF22, KIF23, KIF2C, KIF4A, KIFC1, KMT5A, KNL1, KNSTRN, KNTC1, LCN6, LCORL, LCP2, LIG1, LILRA2, LIMK2, LIN9, LMNB2, LRR1, LST1, MAD2L1, MAP3K20, MASTL, MBOAT2, MCM10, MCM2, MCM3, MCM4, MCM6, MDK, MELK, MGAT4A, MIS18A, MKI67, MLLT11, MMS22L, MND1, MNS1, MOV10, MT1X, MT2A, MXD3, MYBL2, N4BP2, NAE1, NCAPD2, NCAPD3, NCAPG, NCAPG2, NCAPH, NCAPH2, NCF2, NDC80, NEIL3, NENF, NET1, NINJ1, NIPSNAP3A, NPY, NRIP1, NSD2, NUF2, NUSAP1, OIP5, ORC1, ORC6, PAFAH1B3, PALM, PAQR4, PARP2, PARPBP, PBK, PCLAF, PCNA, PCNT, PDS5B, PDZD11, PGRMC1, PHF19, PHGDH, PIDD1, PIMREG, PKD2, PKMYT1, PLCB1, PLEKHA5, PLK1, PLK4, PLSCR1, POC1A, POLA1, POLD1, POLD3, PRC1, PRIM1, PRIM2, PRKCI, PRPSAP1, PRR11, PRXL2A, PSMC3IP, PSMG1, PSRC1, PTTG1, PXDN, PXMP2, RAB13, RAB34, RACGAP1, RAD1, RAD51AP1, RAD54L, RASD1, RBBP8, RBL1, RCCD1, RDX, RECK, RETREG1, REXO5, RFC2, RFC3, RFC4, RFWD3, RHNO1, RIF1, RMI1, RMI2, RNASEH2A, RNF168, RRM1, RRM2, S100A1, S100A13, SAC3D1, SAMD1, SCCPDH, SCMH1, SCML2, SEPHS1, SERINC5, SGO1, SGO2, SHCBP1, SHMT1, SKA1, SKA2, SKA3, SLC20A1, SLC27A3, SLC2A5, SLC43A3, SLC44A1, SLFN13, SMARCD2, SMC2, SMCO4, SMIM3, SMS, SNCA, SOCS2, SORBS3, SP1, SPAG5, SPATA33, SPC24, SPC25, SPDL1, SRGAP2C, STK3, STMN3, SVIP, SYNE2, SYNGR1, TACC3, TAF5, TAF9B, TCAF1, TCEAL9, TCF19, TCF7L2, TEDC1, TFDP1, TIMELESS, TK1, TMEM106C, TMEM97, TNFRSF1A, TOP2A, TOPBP1, TPGS2, TPX2, TRAIP, TRIM24, TRIP13, TROAP, TTF2, TTK, TUBG1, TUBGCP3, TYMS, UBE2C, UBE2S, UBE2T, UBR7, UCK2, UHRF1, UNG, VAMP5, VRK1, WDHD1, WDR76, WEE1, WWOX, YEATS4, ZGRF1, ZMIZ1, ZNF367, ZNF771, ZWINT
Column: EMS211310-supplement-Table_S1.xlsx-C5-Pro-B

Genes (5): ACSM3, AMN, BMP3, CEBPD, DEPP1
Column: EMS211310-supplement-Table_S1.xlsx-C5-λ_small_pre-B

Genes (217): ABLIM2, ACBD7, ACOT7, ANKS1B, ANLN, ASAP2, ASF1B, ASPM, ATP6V0A2, AURKA, BARD1, BCL2L12, BHLHE40, BIRC5, BMAL2, BRCA2, BUB1, CADM1, CCDC14, CCDC15, CCDC158, CCDC171, CCDC178, CCDC18, CCDC188, CCDC88A, CCNB1, CCNB2, CCT6B, CD19, CDC20, CDC20B, CDCA4, CDCA7L, CDCA8, CDH23, CDK1, CDKN2D, CDT1, CENPF, CENPK, CENPU, CENPW, CEP152, CEP295, CEP57L1, CEP85, CHAF1A, CHAF1B, CHTF18, CKAP2L, CKS2, CLDN10, CLDN12, CNTROB, COCH, CPAP, CTNNBIP1, CYTH3, DBF4, DBNDD1, DENND6A, DEPDC1, DHFR, DLGAP5, DNAH14, DNAH17, E2F7, ECT2, EID3, EME1, ENC1, ENTPD3, ERCC6L, EZH2, FADD, FAM216A, FAM3B, FANCI, FANCM, FBN3, FBXO43, FOXM1, FOXN4, GGTLC2, GLRX, GPR83, GPSM2, GSKIP, H2AC11, H2AC17, H2AC8, H2BC11, H2BC15, H3C10, H3C6, H4C2, H4C8, HDGFL3, HELLS, HES6, HMGB3, HYLS1, ICAM3, INSIG1, IQCC, KIF14, KIF15, KIF18A, KIF20A, KIF20B, KIF23, KNL1, KNSTRN, KPNA2, KRT81, LACTB2, LIN9, LRR1, MAD2L1, MAP7D3, MARCKSL1, MATN2, MCIDAS, MED21, MELK, MEST, MIF4GD, MIIP, MIS18A, MIS18BP1, MMP23B, MT1G, MTFP1, MUC12, MYCL, MYO3A, NCAPH, NEK2, NEU3, NUDT15, NUDT6, NUF2, NUP93, OAT, OIP5, ORC6, PAQR4, PCCB, PGP, PHF7, PLAAT1, PLK1, PLK4, POC1A, POGLUT3, POLH, PPP1R14B, PPP1R1B, PRC1, PREX1, PTN, PTTG1, PYGL, RACGAP1, RAD51AP1, RAD54L, RANGAP1, RASSF1, RCC2, REXO5, RFC4, RFWD3, RMI1, RNASEH2A, RPL39L, RTTN, SASS6, SGO1, SGO2, SKA3, SLC12A2, SLC31A2, SLC43A3, SMC2, SPAG5, SPATS2, SPIN4, STIL, SULF2, SYT5, TACC3, TBC1D31, TEDC1, TEDC2, TM7SF3, TMEM108, TOP2A, TPX2, TRNT1, TROAP, TSPAN2, TTK, TUBG1, TYMS, TYW2, UBE2C, UBE2S, UBE2T, USP31, WDR62, YBX2, YPEL1, ZDBF2, ZNF469, ZNF736, ZWINT
Column: EMS211310-supplement-Table_S1.xlsx-C6-Deuterosomal

Genes (59): ANKUB1, APOD, C14orf132, CAPN9, CCDC190, CCN2, CD82, CES4A, COL28A1, CORO2B, CP, CXCL17, CYP2W1, DIAPH2, DPYSL3, EPPIN, FGF14, FYB2, GBP6, HBB, ITGA2, ITGB4, KIAA0513, KLHL5, KLHL6, KRT7, LARP6, LGR4, MAOB, MB, MT3, MUC16, MUC20, MUC4, PALLD, PAX9, PITX1, PLAAT2, PLAAT3, PLEKHS1, POU2AF1, PRR15, PZP, SCPEP1, SEC14L3, SEPTIN11, SLC23A1, SLC2A10, SLIT1, SMAD3, TNFRSF21, TNNT3, TOX3, TRPV4, TXLNB, UACA, VCAN, WDR24, WFDC6
Column: EMS211310-supplement-Table_S1.xlsx-C6-MUC16_ciliated

Genes (72): ACTC1, ADAMTSL1, AFAP1L1, ALDH1A1, ALDH1A3, ANGPT1, ANXA1, ARHGAP31, BGN, CASP4, CD44, CHST9, COL20A1, COL28A1, COL6A3, CTNNA3, CYP4V2, CYTL1, DGKB, DOCK8, DPY19L3, DYNLT2B, EGLN2, ELN, ENG, FBN1, FRAS1, FST, GABRA2, GPR17, GRID2, GRIP2, HMCN1, HSPB2, IFI16, IGFBP7, IL11RA, IL17RC, IL1RAP, ITGA1, ITGA2, ITM2A, KLF4, LMO3, LYPD6, MAL2, MGAT4C, MYO1C, NFIX, NMI, NTM, P3H2, PDGFA, PDLIM1, PLA2G4A, PLAC9, PLSCR3, PSMB8, RPS4Y1, S100A4, SFXN3, SHROOM4, SMIM5, SP100, SRPX, TFAP2C, TGFBI, TMEM176A, TMEM176B, TMEM35B, USP53, UTP15
Column: EMS211310-supplement-Table_S1.xlsx-C7-COL20A1_Schwann

Genes (50): ADM, ANKHD1, AQP1, ARHGAP18, ARHGAP31, BCL11A, BLOC1S5, CCSER1, COXFA4L2, DDC, DGKB, DNASE2, DOK4, EGLN2, EGLN3, EPAS1, ERV3-1, FGFBP2, FRMD5, FRZB, GRIP2, KCNIP4, LAMA5, MAP3K5, MFAP4, NFIX, NKD1, NPB, PKP2, PLA2G6, PLAGL2, PLCD4, PSMB8, RAPSN, RIMS3, RNASE1, SCGB3A2, SELENOP, SYN2, SYNM, TAPT1, TMEM100, TMT1A, UNC5B, VEGFA, VIP, VWDE, WDR27, WFIKKN2, ZNF599
Column: EMS211310-supplement-Table_S1.xlsx-C7-FGFBP2_Neural_progenitor

Genes (109): ACTL6B, ADM, AK1, ARFGEF3, ARHGDIG, ARPP21, ASPHD1, ATP2B4, ATP6V1G2, C1orf216, CAMK1D, CDH8, CHODL, CHRFAM7A, CHRM2, CHRM3, CNGB1, CNTN5, CNTNAP2, CPNE8, DIPK1A, DLX3, DMTN, DNER, DPF3, DRAXIN, DUSP23, ERVK3-1, F12, FAIM2, FBP1, FBXL2, GABRG2, GCHFR, GNAO1, GPR27, GRK3, GUCY1A1, HDAC9, HEATR5A, HMX2, HTR3A, IFI16, ISOC1, KCNIP4, KCNQ5, KCNS3, KIF26B, KIF5A, LDB2, LGALS3BP, LIN7B, LIX1, MANSC1, MAP7, MTUS1, MYT1L, NEGR1, NFIC, NLGN4Y, NOL3, NPB, NPY2R, NWD2, PALMD, PCBP3, PCDH10, PCLO, PCP4, PDE2A, PIANP, PIRT, PKIA, PLP2, PLPPR2, PLXNA2, PROM1, PTPRN, PTPRR, RAPGEF4, RGS11, RIIAD1, RNASE1, ROBO1, RUNDC3B, SATB2, SGIP1, SLC10A4, SLC17A5, SMAD9, SNAP91, ST6GAL2, SYT17, SYT4, SYT5, TAPT1, TCEAL2, TCF7L2, TLE2, TMEM255A, TNFRSF21, TRIM67, TSPAN7, TTC9B, UNC5C, VIP, WFIKKN2, YPEL4, ZNF804A
Column: EMS211310-supplement-Table_S1.xlsx-C7-KCNIP4_neuron

Genes (96): AHNAK, ALDH1A1, AQP1, ART3, ASPA, BGN, BHLHE40, BMF, CCL2, CD44, CDC42EP5, COL15A1, COL16A1, COL28A1, COL4A1, COL5A3, CYBRD1, DEPDC7, DNASE2, DOCK5, EEIG1, EGFL8, EMP3, ENTPD2, FADS3, FBLN2, FBLN5, FGL2, FIBIN, FRMD3, FST, FSTL3, GFRA3, GJC3, GPNMB, GPR17, HSPG2, HTRA1, IFITM2, IGFBP7, IL11RA, IQGAP2, ITGA1, LAMB1, LAMP5, LGALS3, LIMCH1, LMTK1, MAL, MAL2, MARCHF3, MATN2, MIA, MYL9, NAALADL2, NFIX, NIBAN1, NTM, OLFML2A, PDGFC, PLEKHA4, PLSCR4, PON2, PRSS23, PTX3, RAB20, RASGEF1C, RBM43, RGS10, RNASE1, RNASE4, RPS4Y1, RXRG, S100A11, SAMHD1, SCN7A, SEMA3G, SFTPC, SH3D19, SHFL, SLC16A4, SMIM5, SOCS3, SORBS1, ST6GALNAC2, TGFBR3, TMEM176A, TMEM176B, TMEM71, TPBG, TRPM3, TSPAN11, USP53, VAMP5, WIPF1, XKR4
Column: EMS211310-supplement-Table_S1.xlsx-C7-Late_Schwann

Genes (17): ASS1, BAALC, DBH, DDC, ENO3, ETV1, FNDC5, IGFBPL1, IL17B, MFNG, NFASC, PIPOX, PTPRK, SEZ6, SRRM4, THBS4, VWDE
Column: EMS211310-supplement-Table_S1.xlsx-C7-MFNG_DBH_neuron

Genes (262): ABCA8, ADAM9, ADAMTS5, ADAMTS9, AHNAK, ALCAM, ALOX15, ANGPTL4, ANGPTL7, ANK3, ANKRD28, ANXA1, ANXA3, APOA1, AQP1, ARHGAP15, ARHGEF26, ART3, ASPA, ATG16L2, ATP1A2, AXL, BACE2, BCAN, BHLHE40, BMP1, CASKIN2, CAVIN1, CAVIN3, CCL2, CD59, CD82, CDC42EP5, CDH1, CDK18, CLDN19, CLMN, CLSTN2, COBL, COL14A1, COL15A1, COL16A1, COL19A1, COL27A1, COL28A1, COL3A1, COL4A1, COL4A5, COL5A1, COL5A3, CRYL1, CTXND1, CXCL16, DAG1, DCN, DEPTOR, DHH, DHRS3, EEIG1, EGFL8, EGR3, ELOVL1, EMP3, ENDOD1, ENPP2, ENTPD2, EPHA5, ERBB2, ESPN, FAM114A1, FBLN2, FBLN5, FCGRT, FGL2, FN1, FNDC3B, FRMD4B, FSTL3, FSTL5, GAL3ST1, GAS2L3, GASK1B, GATM, GFRA3, GJC3, GLRB, GNG11, GNG12, GPR137B, GPR155, HBA1, HBA2, HBEGF, HEY1, HLA-B, HPDL, HSPA12A, HSPG2, IFI6, IFIT2, IFIT3, IFITM2, IGSF11, IL34, IQGAP2, ITGA2, ITGB4, ITGB8, ITIH5, ITM2A, ITPR3, JAG1, KANK4, KCTD11, KDELR3, KIRREL2, KLK6, L1TD1, LAMA2, LAMB1, LAMB2, LAMP5, LATS2, LGALS3, LIMCH1, LIPA, LIPT1, LMTK1, LOXL2, LPAR1, LPCAT2, LPL, LRIG1, LRP10, LRRC4, LRRTM1, LTBP3, MAF, MAG, MAL, MAOB, MATN2, MBP, MIA, MICALL2, MT1X, MYL9, MYO1C, NEK6, NFKB2, NIBAN1, NID2, NR2F1, NRBP2, NRXN3, NTRK2, NTRK3, NXPE3, OLFML2A, OLFML2B, P4HA2, PCDH7, PDGFC, PDIA5, PDK4, PDPN, PHLDA3, PLAAT3, PLEC, PLEKHA4, PLEKHG3, PLLP, PLP2, PLSCR4, PLXDC2, PLXNB3, PMP2, PON2, PPARA, PPP1R1C, PRIMA1, PRKCD, PRRT1, PRSS23, PTPRE, RAB20, RAB31, RASL12, RASSF4, RDH10, RELN, RGCC, RGS10, RHBDF1, RHOJ, RPS4Y1, RXRG, S1PR3, SAMHD1, SBSPON, SCN7A, SELENOM, SEMA3B, SEMA3G, SEMA7A, SH3BP5, SH3D19, SH3GL3, SH3PXD2B, SIPA1L2, SLC1A4, SLIT2, SLITRK2, SLITRK5, SMIM5, SMTN, SORBS1, SORBS2, SOSTDC1, SPHK1, SPMIP5, SPON2, SPP1, SRGAP2B, SRGAP2C, SSPN, ST6GALNAC2, STARD9, SYNGR2, TAFA5, TCIM, TENT5A, TFPI2, TGFBR3, THBS1, TINAGL1, TLL2, TMC6, TMEM176A, TMEM176B, TMEM35B, TMPRSS5, TNC, TNFAIP6, TNFRSF12A, TNS1, TNS3, TPBG, TRPM3, TSPAN11, TSPAN15, TTYH2, UGT8, UTRN, VGLL3, VLDLR, VWA1, WIPI1, WWP1, XKR4, ZBTB7A, ZCCHC24
Column: EMS211310-supplement-Table_S1.xlsx-C7-Mid_Schwann

Genes (54): ACHE, AKR1C2, ARHGEF28, ATP6V1G2, B3GNT4, CELF5, CHRM3, CNKSR2, CPLX2, DHCR24, DLGAP1, ELAVL2, ELMO1, ENTPD3, FAIM2, FRY, GATA3, GNAO1, GRIA3, HMGCLL1, HOXD1, HRH1, ISL1, KLHL5, LY6H, NSG2, NTNG1, PCP4, PENK, PLCB2, PLPP4, PNCK, PRSS3, PRUNE2, RBFOX1, RGS4, RUNDC3B, SCN2A, SCN3B, SEPTIN3, SH3GL2, SLC18A2, SLC6A2, SLC8A1, SNCG, SPOCK3, SST, SULT4A1, SV2C, SYBU, SYT4, TMEM130, TMOD1, TRPV2
Column: EMS211310-supplement-Table_S1.xlsx-C7-PCP4_neuron

Paper: PMC7618435 (part 10 of 11)
